Paper: PMC11808150 (part 1 of 4)
Gene lists read by software from the paper's tables and supplementary files (Rummagene). Names were converted to human gene symbols, whatever the organism studied; row order is not kept.

Column: Table2.xlsx-Table_S2A_Pit_DEGs_BPA_40umol-Human_gene_stable_ID
Genes (52): ACADL, AKR1D1, ANKMY2, ANKRD1, ANKRD33B, AR, ARHGAP42, BZW2, CACNA1E, CAMSAP2, CD163L1, CDON, CRABP2, CREB3L3, EGR4, FAM20A, FBLN1, FOS, GFRA3, GNG8, GPRC5C, GRIN3B, HPD, IER2, IGSF21, IMPDH1, IRX1, ITGB6, LMNA, NID1, P2RY13, PDE4C, PER2, PGR, PHACTR2, PLCD3, PLN, PTP4A3, RASAL1, RASL11B, SLC24A2, SLC4A4, SRPRB, STXBP5L, SULT1A4, TENT5B, TEX9, THSD7A, TPPP3, TRARG1, VIM, ZNF831

Column: Table2.xlsx-Table_S2A_Pit_DEGs_BPA_40umol-Human_gene_name
Genes (57): ACADL, AKR1D1, ANKMY2, ANKRD1, ANKRD33B, AR, ARHGAP42, BZW2, CACNA1E, CAMSAP2, CD163L1, CDON, CRABP2, CREB3L3, DNAJA2, EGR4, FBLN1, FOS, GFRA3, GNG8, GPRC5C, GRIN3B, HPD, IER2, IGSF21, IMPDH1, IRX1, ITGB6, KCNJ3, LMNA, NID1, P2RY13, PDE4C, PER2, PGR, PHACTR2, PLCD3, PLN, PMEL, PTP4A3, RASAL1, RASGEF1B, RASL11B, SERF1A, SLC24A2, SLC4A4, SRPRB, STXBP5L, SULT1A4, TENT5B, TEX9, THSD7A, TPPP3, TRARG1, TSHB, VIM, ZNF831

Column: Table2.xlsx-Table_S2B_Pit_DEGs_BPA_200umol-Human_gene_stable_ID
Genes (252): ABCB7, ABCC4, ABLIM3, ABTB2, ADAMTS12, ADAMTS15, ADAMTS18, ADAMTS7, ADGRG6, ADRA1A, AEBP1, AHCYL1, AKR1D1, ALDH9A1, ALPL, ANGPTL1, ANKMY2, ANKRD1, ANKRD33B, ANPEP, ANXA13, AR, ARHGAP42, ARHGEF18, B3GALNT2, BNC1, BOK, BRD8, BZW2, C11orf96, CABP1, CACNG3, CAMK1G, CAMSAP2, CAVIN1, CCDC3, CCKBR, CCN4, CCN6, CD163L1, CDKN3, CDON, CEP170B, CERS2, CETN2, CGA, CHGB, CHRNA9, CIPC, CLDN10, CLEC18B, CLIC4, CLSTN3, CNKSR1, COL11A1, COL5A2, COX6A2, CPNE8, CPNE9, CPTP, CREB3L3, CTRB1, CYP19A1, DBH, DCAF15, DDC, DKK3, DMGDH, DUSP4, DUSP5, EBF3, ECRG4, EDIL3, EFEMP2, EGR1, EGR2, EHD2, ENPP2, EYA2, F5, FABP12, FAM124A, FAM20A, FBLN1, FGF8, FGFR1, FGFRL1, FOLH1, FOSL2, FOXC1, FRMD4B, GADD45G, GALNT17, GALNT9, GALR1, GDF10, GDNF, GFRA3, GJA1, GJB2, GLDN, GLIS2, GNB5, GNG8, GPD1, GPR6, GPRC5C, GPX3, GRB10, GRIN3B, GRM2, GULP1, HAPLN2, HEY1, HPD, HPSE, HSPA2, IER2, IGFBP2, IGFBP4, IGSF21, ISL2, ITGA8, ITGAE, ITGB6, ITIH5, ITPR3, JUND, KCTD4, KITLG, KLHL24, KMT2C, LGALS2, LMNA, LONRF3, LPAR1, LTBP4, MAG, MAK, MAMDC2, MAT2A, MATN3, MCAM, MCM3, METRNL, MKX, MMEL1, MPZ, MXRA8, MYC, N4BP3, NCR3, NDUFV1, NEFM, NID1, NPAS4, NUDT4B, NXPE3, OLFM1, OLFM3, OLFML2B, OLFML3, OPLAH, ORC3, OSTN, OTOG, P2RY13, PCDH19, PDE3A, PDZD7, PER2, PFKFB1, PGF, PGM5, PGR, PHKG1, PHLDA2, PI15, PLCD3, PLD1, PLN, PLP1, PPP6R2, PRKAG3, PRSS35, PTCHD4, RAMP1, RASAL1, RASL11B, RDX, RFX7, RGS5, RIMS4, RPGR, RXFP3, SAMD14, SBSPON, SCARA3, SERPINF1, SERPINH1, SHC4, SHISA3, SLC12A2, SLC16A9, SLC24A2, SLC25A29, SLC26A6, SLC29A1, SLC35F2, SLC39A14, SLC47A2, SLC4A11, SLC4A4, SLC5A3, SLC5A4, SLC66A1, SMOC2, SNCA, SOX10, SPAG1, SRPRB, STRIP2, STXBP5L, STXBP6, SYNDIG1L, TACR2, TAGLN, TAOK1, TBX15, TBXT, TCIM, TENT5B, TEX9, TGFBR2, THSD7A, TIPE3, TJP2, TMEM74, TP53INP1, TPPP3, TRARG1, TRIM47, UCMA, UGDH, UNC13A, VIM, WFDC6, WIPI1, ZIC2, ZIC5, ZNF831, ZNRF1

Column: Table2.xlsx-Table_S2B_Pit_DEGs_BPA_200umol-Human_gene_name
Genes (263): ABCB7, ABCC4, ABLIM3, ABTB2, ADAMTS12, ADAMTS15, ADAMTS18, ADAMTS7, ADGRG6, ADRA1A, AEBP1, AHCYL1, AKR1D1, ALDH9A1, ALPL, ANGPTL1, ANKMY2, ANKRD1, ANKRD33B, ANPEP, ANXA13, APOF, AR, ARHGAP42, ARHGEF18, B3GALNT2, BNC1, BOK, BRD8, BZW2, C11orf96, CABP1, CACNG3, CAMK1G, CAMSAP2, CAVIN1, CCDC3, CCKBR, CCN4, CCN6, CD163L1, CDKN3, CDON, CERS2, CETN2, CGA, CHGB, CHRNA9, CIPC, CLDN1, CLEC18B, CLIC4, CLSTN3, CNKSR1, COL11A1, COL5A2, COX6A2, CPNE8, CPNE9, CPTP, CREB3L3, CTRB1, CYP19A1, DBH, DCAF15, DDC, DKK3, DMGDH, DNAJA2, DUSP4, DUSP5, EBF3, ECRG4, EDIL3, EFEMP2, EGR1, EGR2, EHD2, ENPP2, ERBB3, EYA2, F5, FABP12, FAM124A, FBLN1, FGF8, FGFR1, FGFRL1, FOLH1, FOSL2, FOXC1, FRMD4B, FSHB, GADD45G, GALNT17, GALNT9, GALR1, GDF1, GDNF, GFRA3, GJA1, GJB2, GLDN, GLIS2, GNB5, GNG8, GNRHR, GPD1, GPR6, GPRC5C, GPX3, GRIN3B, GRM2, GULP1, HAPLN2, HEY1, HPD, HPSE, HSPA2, IER2, IGFBP2, IGFBP4, IGSF21, ISL2, ITGA8, ITGAE, ITGB6, ITIH5, ITPR3, JUND, KCNH1, KCTD4, KITLG, KLHL24, KMT2C, LGALS2, LMNA, LONRF3, LPAR1, LTBP4, MAG, MAK, MAMDC2, MAT2A, MATN3, MCAM, MCM3, METRNL, MKX, MMEL1, MPZ, MXRA8, MYC, N4BP3, NCR3, NDUFV1, NEFM, NID1, NPAS4, NUDT4B, NXPE3, OLFM1, OLFM3, OLFML2B, OLFML3, OPLAH, ORC3, OSTN, OTOA, OTOG, P2RY13, PCDH19, PDE3A, PDZD7, PER2, PFKFB1, PGF, PGM5, PGR, PHKG1, PHLDA2, PI15, PIK3R1, PLCD3, PLD1, PLN, PLP1, PNP, PPP6R2, PRKAG3, PRSS35, PTCHD4, RAB13, RAMP1, RASAL1, RASGEF1B, RASL11B, RDX, RFX7, RGS5, RIMS4, RPGR, RXFP3, SAMD14, SBSPON, SCARA3, SERF1A, SERPINF1, SERPINH1, SHC4, SHISA3, SLC12A2, SLC16A9, SLC24A2, SLC25A29, SLC26A6, SLC29A1, SLC35F2, SLC39A14, SLC47A2, SLC4A11, SLC4A4, SLC5A3, SLC5A4, SLC66A1, SMOC2, SMTN, SNCA, SOX1, SPAG1, SRPRB, STRIP2, STXBP5L, STXBP6, SYNDIG1L, TACR2, TAGLN, TAOK1, TBX15, TBXT, TCIM, TENT5B, TEX9, TGFBR2, THSD7A, TIPE3, TJP2, TMEM74, TP53INP1, TPPP3, TRARG1, TRIM47, TSHB, UCMA, UGDH, UNC13A, VIM, WFDC6, WIPI1, ZIC2, ZIC5, ZNF831, ZNRF1

Column: Table3.xlsx-Table_S3A_Pit_DEGs_EE2_50nmol-Human_gene_name
Genes (346): AADAC, ABCB7, ABCC4, ABLIM1, ABTB2, ACTA1, ADAM11, ADAMTS17, ADGRV1, ADRA1A, AIF1, AKAP9, AKR1D1, ALAS1, AMPD2, ANGPTL4, ANKMY2, ANKRD33B, AOC3, APCS, APOBEC2, AR, ARHGAP32, ARL14EP, ASB1, ATP2A3, ATP7B, BLM, BOK, BTG3, C18orf32, CA11, CABP1, CACNB2, CACNG3, CALHM5, CALML4, CAMK1G, CAMSAP2, CASKIN1, CCDC3, CCN4, CD163L1, CD53, CDA, CDH2, CDKN3, CELA2B, CES3, CES5A, CGA, CHGB, CHRNA9, CHRNB2, CISD2, CKM, CLDN1, CLEC3B, CLSTN3, CMSS1, CMTM7, CNKSR2, CNTNAP5, COL11A1, COL14A1, COL9A2, COX4I2, COX6B2, CPLANE1, CPNE9, CRABP2, CRB1, CRB2, CST7, CSTB, CTRB1, CTSW, CYBA, CYP19A1, CYTH4, DAPP1, DBH, DDC, DDIT4, DDTL, DENND1C, DKK3, DLGAP2, DNAH3, DNAJA2, DNASE2B, DUSP5, DYNC1H1, DZIP1, ECRG4, EGFL6, EGR1, EGR2, EGR4, ENTPD5, EPHA7, EPHB1, EPS8L3, ERICH3, ERN2, FABP2, FAM124A, FAM131B, FAM78A, FAT1, FAT3, FBLN1, FBLN2, FBLN7, FBXO16, FGF8, FHOD3, FOXD3, FRMD4B, FRY, GABRD, GALNT13, GALNT9, GALR1, GDNF, GET1, GJB2, GLDN, GNB5, GNG8, GNRHR, GPR141, GPR155, GPR37, GPR37L1, GPRC5C, GPX7, GRID2, GRIN2D, GTF2F2, HBE1, HCK, HCLS1, HDAC9, HECTD4, HIGD1A, HIGD2B, HMCN1, HSD3B7, HSPB1, IER2, IFI44, IGSF8, IL3RA, IMPDH1, IRX1, ITGB6, ITIH5, ITPR3, JAGN1, JPH2, KCTD4, KIAA1614, KIFC2, KITLG, KLK6, KMT2C, LCP1, LECT2, LGALS2, LGR5, LHFPL4, LMNA, LPAR5, LPXN, LRIG1, LTBP4, LY9, LYG1, LYRM4, MAK, MATN3, MCOLN2, MDN1, MET, MID1IP1, MIP, MME, MPHOSPH6, MSRB1, MTLN, MUSTN1, MXRA5, MYL11, MYO7B, NCCRP1, NDUFA2, NETO2, NKX2-2, NKX2-4, NLRC3, NOTCH3, NOX5, NPBWR2, NPC2, NPNT, NRP2, NRXN2, NT5DC4, NXPE3, PAX1, PCDH1, PCDH12, PDE4C, PDE5A, PDE9A, PDS5B, PDZD7, PFN1, PGF, PGR, PHACTR2, PHLDA2, PKP3, PLCD3, PLCE1, PLEK, PLN, PLPP1, PMEL, PMP22, PNP, PODXL, POLR2K, PPA1, PPIAL4E, PPIF, PRDX4, PRELID3B, PRKAB1, PRKG1, PRRG2, PTAFR, PTP4A3, PTPRB, PTPRU, PTTG1IP, PXYLP1, RAB19, RAD54L2, RALB, RASGEF1B, RBM8A, RCSD1, REL, RFX1, RGS13, RGS2, RGS5, RHOF, RNASEK, RPGR, RPL23, RPL24, RPL29, RPL31, RPL34, RPL36, RPL37, RPL37A, RPL39, RPL9, RPLP2, RPS15A, RPS24, RPS28, RPS7, RPS8, RSL24D1, RUSC2, SASH3, SCN4B, SDS, SEMA3F, SEMA6D, SGCZ, SLA, SLC24A2, SLC38A5, SLC39A4, SLC4A3, SLC4A4, SLC5A7, SNRNP25, SNRPD2, SNRPF, SNX1, SPATA13, SPCS3, SPEF2, SPI1, SPTBN1, SRY, STAC, STXBP5L, SULT1A4, SVIL, SYNE1, SYPL2, TAGLN, TAX1BP3, TBC1D8B, TENM3, TENT5B, TESC, TH, THBS3, TIPE2, TMEM126B, TMEM98, TNFRSF1B, TOR4A, TP53BP2, TPPP3, TRARG1, TRIM41, TRRAP, TSHB, TSPAN2, TTPA, TYMP, UBR4, ULBP3, UNC13A, UQCRH, UTRN, VAV1, VCPKMT, VIM, VIPR2, VWF, WNK3, XCL2, ZNF69, ZNF8, ZNRF2

Column: Table3.xlsx-Table_S3B_Pit_DEGs_EE2_250nmol-Human_gene_stable_ID
Genes (1211): A2M, ABCA1, ABCB7, ABCC4, ABCG4, ABHD2, ABITRAM, ABLIM1, ABTB2, ACHE, ACOT13, ACTA1, ACVR2A, ADAM11, ADAMTS15, ADAMTS17, ADD3, ADGRA3, ADGRL4, ADGRV1, ADI1, ADRA1A, AGAP3, AGFG2, AGTPBP1, AIF1, AIPL1, AK6, AKAP11, AKAP6, AKAP9, AKR1D1, ALAS1, ALAS2, ALCAM, ALKBH7, AMBP, AMIGO2, AMIGO3, AMPD2, ANAPC1, ANAPC11, ANAPC13, ANAPC15, ANAPC16, ANGPTL1, ANK1, ANKMY2, ANKRD1, ANKRD33B, ANKRD55, AOC3, AP2A1, AP2B1, AP3B1, AP4S1, APBB1, APC, APCS, APP, APRT, AR, ARFGEF3, ARHGAP15, ARHGAP32, ARHGAP42, ARHGEF10L, ARHGEF17, ARHGEF18, ARHGEF9, ARID2, ARL14EP, ARL6IP5, ARPC3, ARPC4, ASB16, ASH1L, ASIC4, ATG12, ATP1B2, ATP2A3, ATP2B2, ATP5ME, ATP5PD, ATP5PF, ATP6V0A1, ATP6V0E1, ATP6V1E2, ATP7B, ATRN, ATRNL1, B3GNT5, B3GNT9, BAG2, BAX, BBS9, BCAM, BCOR, BIRC6, BLK, BLM, BLOC1S6, BLTP1, BLVRB, BOK, BOLA3, BPHL, BPI, BRI3, BTBD3, BTF3, BTG3, BTK, BYSL, BZW2, C12orf43, C18orf32, C1GALT1C1, C22orf39, C3, C8A, C9orf85, CA11, CABP1, CACHD1, CACNA2D1, CACNA2D2, CACNB2, CACNG3, CADM1, CADM4, CALHM5, CALML4, CAMK1G, CAMKMT, CAMSAP1, CAMSAP2, CAMSAP3, CAPG, CAPN15, CASKIN1, CAT, CBARP, CBLN3, CBX3, CCDC146, CCDC167, CCDC25, CCDC3, CCDC43, CCN4, CCNG1, CCNJL, CD151, CD163L1, CD22, CD36, CD53, CDA, CDC20B, CDC26, CDH2, CDH4, CDH6, CDH7, CDKN1A, CDKN3, CDON, CDYL2, CEBPE, CECR2, CELA2B, CELSR1, CELSR3, CEP170B, CES5A, CETN2, CFAP20DC, CFAP45, CFAP69, CGA, CHD8, CHGB, CHRM4, CHRNA9, CHRNB2, CHURC1, CIITA, CISD2, CIT, CKM, CLASP1, CLCN3, CLDN10, CLEC3B, CLIC2, CLSTN1, CLSTN3, CMSS1, CMTM7, CNEP1R1, CNGA3, CNGB3, CNKSR2, CNTN1, CNTNAP5, COA4, COA5, COA6, COA7, COL14A1, COL15A1, COL4A1, COMMD4, COMMD5, COMTD1, COQ10B, CORO1A, COX19, COX4I1, COX4I2, COX6B2, COX7C, COXFA4, CPD, CPLANE1, CPNE9, CPTP, CRB1, CRB2, CREB3L3, CREM, CRLF1, CROCC, CRYBA1, CSRNP2, CST7, CSTB, CTBP2, CTRB1, CTSH, CTSK, CTSW, CX3CR1, CYB5A, CYB5D2, CYBA, CYP19A1, CYP26A1, CYP4V2, CYTH4, CYTL1, DAD1, DAG1, DAPK2, DAPP1, DBH, DBI, DCAF15, DCLK1, DCTN3, DCTN6, DCTPP1, DDAH2, DDIT4, DDTL, DDX4, DEF6, DENND1C, DENND4B, DENR, DHRS13, DHRS7C, DIP2B, DKK3, DLGAP2, DMTN, DNAAF2, DNAH2, DNAI7, DNAJC12, DNAJC19, DNASE2B, DOK2, DPH3, DPM3, DPT, DPY30, DPYD, DRD1, DROSHA, DSP, DUSP5, DUT, DYNC1H1, DYNC2H1, DYRK3, DZIP1, ECRG4, EDNRA, EEF1B2, EFNB2, EGFL6, EGR2, EIF1AX, EIF3F, EIF3M, ELOC, EMP3, EMX2, ENDOD1, ENG, ENO3, ENTPD5, ENY2, EP400, EPHA4, EPHA6, EPHA7, EPHB1, EPHB3, EPOR, EPSTI1, ERF, ERG28, ERH, ERICH3, ERN2, ESCO1, ESRRB, EXOC3L1, EXOSC1, F13A1, F2RL3, F5, FABP12, FABP2, FADD, FAHD1, FAM111A, FAM124A, FAM131B, FAM151B, FAM171B, FAM20A, FAM32A, FAM78A, FAM91A1, FANCD2, FAS, FASN, FAT1, FAT3, FAT4, FAU, FBLN1, FBLN2, FBXO16, FBXO31, FCF1, FER1L6, FERMT3, FEZF2, FGD3, FGF12, FGF8, FGFRL1, FHIT, FHOD3, FKBP3, FLT1, FMC1, FMNL1, FOLH1, FOXD3, FREM2, FRMD4B, FRMD5, FRMPD4, FRRS1, FRY, FSTL4, FTH1, FUOM, FUT5, FUT7, FYCO1, FZD3, GAB2, GADD45A, GALNT17, GALNT9, GCN1, GDNF, GET1, GFI1B, GFRA3, GID8, GJB2, GLB1L2, GLO1, GLOD5, GLRA3, GNB5, GNG12, GNG5, GNG8, GNPDA1, GOLGB1, GP1BB, GP5, GP9, GPATCH11, GPR141, GPR155, GPR22, GPR37L1, GPR6, GPRC5B, GPRC5C, GPX7, GPX8, GRB10, GREB1L, GRIA1, GRID2, GRID2IP, GRIK2, GRIN2C, GRIN2D, GRIN3B, GRN, GSKIP, GSTM3, GTF2F2, GTF2H5, HACD4, HAP1, HAPLN2, HBA1, HBE1, HBG1, HCFC1, HCK, HCN1, HDAC9, HDDC3, HDGF, HECTD1, HECTD4, HERC2, HHIP, HIGD1A, HIGD2B, HIPK2, HIPK3, HIVEP2, HNF4G, HNRNPAB, HOMER1, HOOK1, HPGD, HPRT1, HPSE, HSD17B3, HSD3B7, HSPA9, HSPB1, HTT, HUWE1, HYPK, ICAM3, IER2, IER3IP1, IFI35, IFI44, IFIT5, IFT20, IGFBP2, IGSF21, IGSF8, IKZF1, IL12RB1, IL13RA2, IL18RAP, IL3RA, IMPA1, IMPDH1, INPP5D, INTS1, IRAG1, IRF1, IRX1, IRX2, ISCA2, ISG15, ISLR, ISOC2, ITGA11, ITGAV, ITGB1BP1, ITGB2, ITGB4, ITGB6, ITIH5, ITPR1, ITPR3, ITPRIP, JAK2, JOSD2, JPH2, JPH3, JUNB, KATNIP, KCND3, KCNG4, KCNH1, KCNH8, KCNJ4, KCNN1, KCTD12, KCTD4, KIAA1549L, KIDINS220, KIF26A, KIFC2, KIRREL1, KIRREL3, KLF17, KLK6, KMT2C, KRTCAP2, LAGE3, LAMA3, LAMA5, LAMB2, LAMTOR3, LAMTOR4, LAMTOR5, LCP1, LDLRAD4, LECT2, LGALS2, LGR5, LHFPL4, LMNA, LMO7, LPAR5, LPIN2, LPXN, LRBA, LRFN2, LRIG1, LRP1, LRP2, LRP3, LRRC14B, LRRTM1, LSAMP, LSM1, LSM3, LSM5, LSM6, LTBP4, LY9, LYAR, LYG1, LYRM4, LYRM7, LYST, MACF1, MAGOHB, MAK, MALSU1, MAN1B1, MAN2A2, MAP1A, MAP3K8, MAP4K1, MAST4, MATN3, MCAM, MCIDAS, MCOLN2, MCTP1, MCUR1, MDN1, MED20, MED28, MED9, MEF2D, MEGF8, MEIS1, MEIS2, MET, METRNL, METTL18, METTL8, MFGE8, MFHAS1, MGA, MGST3, MICAL2, MICALL2, MID1IP1, MIF, MINK1, MME, MMP15, MOB3C, MORC3, MPC1, MPDU1, MPHOSPH6, MRM2, MRPL14, MRPL24, MRPL33, MRPL34, MRPL35, MRPL40, MRPL41, MRPL47, MRPL51, MRPL52, MRPL57, MRPS17, MRPS23, MRPS24, MRPS6, MRPS7, MRTO4, MSN, MSRB1, MTLN, MTOR, MTRES1, MTRFR, MYBL1, MYC, MYCBP2, MYH10, MYL11, MYO10, MYO15B, MYO1G, MYO5B, MYO9B, MYOM2, MYT1L, NACA, NAT1, NBEAL1, NCAN, NCBP2AS2, NCOR1, NCR3, NDUFA1, NDUFA11, NDUFA13, NDUFA2, NDUFA3, NDUFA5, NDUFA6, NDUFAF8, NDUFB2, NDUFB3, NDUFB4, NDUFB5, NDUFB6, NDUFB7, NDUFB8, NDUFS6, NDUFV1, NEDD8, NEFM, NELL2, NETO2, NEXMIF, NFASC, NFATC2, NFATC3, NFKBIE, NHERF2, NHP2, NIPSNAP1, NKX2-2, NKX2-4, NMI, NMRK2, NMT1, NNT, NOP10, NOTCH1, NOTCH3, NOVA1, NPC2, NPM3, NPNT, NPPC, NPR1, NPTXR, NR2C2AP, NR3C2, NRBF2, NRG3, NRP2, NRXN1, NRXN2, NRXN3, NT5DC4, NTMT1, NTNG2, NUDCD2, NUDT1, NUDT4B, NXNL2, NXPE3, NYAP2, OARD1, OGN, OLFML2B, ORC3, OST4, OSTC, OSTN, OTOF, OTOL1, OTX2, OXT, P2RY13, PAG1, PAPLN, PAQR6, PARVG, PAX1, PC, PCDH1, PCDH10, PCDH12, PCDH17, PCTP, PDCD5, PDE3A, PDE4C, PDE5A, PDE9A, PDIA2, PDS5B, PDZD7, PDZD8, PET100, PEX5L, PFDN4, PFDN5, PFDN6, PFN1, PGF, PGGT1B, PGR, PGRMC1, PHACTR2, PHC3, PHETA2, PHF5A, PHIP, PHLDA2, PHOSPHO1, PIGX, PIK3R6, PIM1, PKP1, PLA2G12A, PLAAT1, PLAC8L1, PLCB4, PLCD3, PLCE1, PLCG2, PLD2, PLD4, PLEK, PLEKHG5, PLN, PLPBP, PLPP1, PLPP2, PLPPR4, PLVAP, PLXNA2, PLXNB1, PLXNB2, PMM2, PMP22, PODXL, POLA1, POLE4, POLR1D, POLR1H, POLR2A, POLR2K, POLR2L, POLR3K, POMC, POU2F1, POU5F2, PPA1, PPDPFL, PPFIBP1, PPIAL4E, PPIF, PPIH, PPIP5K1, PPP1R14A, PPP6R2, PRAM1, PRDX4, PRELID1, PRELID3B, PRKAB1, PRKACA, PRKAG3, PRKCA, PRKCB, PRKCE, PRKCQ, PRKG1, PRPF8, PRR12, PRR18, PRRC2B, PRRC2C, PSMB8, PSMB9, PSMC3IP, PSPH, PSTPIP2, PTAFR, PTCH1, PTGER4, PTGES3, PTH1R, PTHLH, PTK2B, PTP4A3, PTPMT1, PTPN6, PTPRB, PTPRC, PTPRG, PTPRO, PTPRU, PTPRZ1, PTRH2, PTS, PXMP2, PXYLP1, RAB29, RAC2, RAI1, RALB, RAP1GAP2, RASAL1, RASL11B, RASSF6, RASSF8, RB1, RBIS, RBM8A, RBMS1, RBX1, RCSD1, REEP2, REL, RELL2, REV3L, RFESD, RFX1, RFX2, RFX7, RGCC, RGS13, RGS2, RGS5, RHAG, RHD, RHOF, RHPN2, RICTOR, RIDA, RILPL2, RIMBP2, RIMKLA, RIMS4, RIPOR3, RMI2, RNASEK, ROMO1, RPAIN, RPGR, RPL10A, RPL11, RPL12, RPL13A, RPL14, RPL15, RPL17, RPL18, RPL19, RPL21, RPL23, RPL23A, RPL24, RPL26, RPL27, RPL27A, RPL28, RPL29, RPL30, RPL31, RPL34, RPL35, RPL35A, RPL36, RPL37, RPL37A, RPL38, RPL39, RPL7, RPL8, RPL9, RPLP1, RPLP2, RPP21, RPS11, RPS12, RPS14, RPS15, RPS15A, RPS16, RPS17, RPS18, RPS20, RPS21, RPS24, RPS25, RPS27L, RPS28, RPS3, RPS3A, RPS5, RPS7, RPS8, RPS9, RSAD2, RSL24D1, RTP2, RUSC1, RWDD1, RXFP3, S100A5, S100Z, SASH3, SAT1, SAYSD1, SCN4B, SCRN3, SDS, SEC14L1, SEC16A, SEC61G, SEMA3B, SEMA3F, SEMA6D, SEMA7A, SERPINA4, SETBP1, SF3B5, SGCZ, SGIP1, SGPP1, SH2D7, SHC4, SHISA8, SHISAL1, SHROOM2, SIGLECL1, SIPA1L2, SKIL, SLA, SLC24A2, SLC25A1, SLC25A13, SLC25A33, SLC25A36, SLC29A1, SLC2A1, SLC35F2, SLC35F4, SLC39A4, SLC39A6, SLC4A1, SLC4A3, SLC4A4, SLC5A7, SLC6A15, SLC9A7, SLCO5A1, SLIRP, SLITRK2, SLITRK4, SMARCA4, SMIM10L1, SMIM8, SMPD1, SNAPIN, SNRNP200, SNRNP25, SNRPD1, SNRPD2, SNRPE, SNU13, SNX10, SNX22, SOCS1, SOD1, SPATA13, SPCS1, SPCS3, SPEF2, SPI1, SPPL2B, SPTBN1, SREBF1, SRGAP1, SRI, SRY, SS18L2, SSR4, ST3GAL4, STAC, STC2, STEAP4, STOX2, STRA6, STRIP2, STX11, STX2, STXBP5L, STYXL2, SULT1A4, SUMO4, SUPT4H1, SUSD1, SV2C, SVIL, SYNE1, SYP, SYPL2, SYT11, TACC2, TACR2, TAF11L9, TAGLN, TAL1, TAMALIN, TAOK1, TAX1BP3, TBCA, TBX15, TCF15, TCF7L2, TENM3, TENM4, TENT5B, TESC, TESK1, TEX9, THOC1, THOC7, TIFA, TIMM10, TIMM13, TIMM17A, TIMM8B, TIPARP, TIPE2, TJP2, TLE7, TMA16, TMED7-TICAM2, TMEM100, TMEM108, TMEM126B, TMEM132A, TMEM14A, TMEM14C, TMEM167A, TMEM184B, TMEM205, TMEM256, TMEM258, TMEM38A, TMEM50A, TMEM60, TMOD4, TNC, TNFAIP3, TNFRSF1B, TNFRSF4, TNFSF13B, TNNT3, TOMM5, TOMM7, TOR4A, TOX2, TOX3, TP53BP2, TP53I3, TPM4, TPMT, TPPP3, TPRN, TPT1, TRAF3IP3, TRAPPC2L, TRARG1, TRIM36, TRIM41, TRIQK, TRMT112, TRPC6, TRPC7, TRPM1, TRRAP, TSEN15, TSHB, TSLIG1, TSPAN2, TSPO2, TSR2, TSTD1, TTC32, TTYH3, TUSC2, TXNL4A, TYMP, UBA52, UBE2D1, UBFD1, UBL5, UBR4, UCHL3, UGGT1, ULBP3, UNC119, UNC13A, UNC13C, UNC80, UQCC2, UQCC5, UQCR10, UQCRB, UQCRH, USF3, USP15, USP34, UTP20, UTRN, UXT, VAMP3, VAT1, VAV1, VCPKMT, VIM, VIPR2, VKORC1, VPS13B, VWA8, VWF, WAS, WDFY3, WDR11, WDR7, WNK1, WNK3, WNK4, XCL2, XK, XKR4, XPR1, XTBD1, YRDC, ZBTB18, ZBTB4, ZCCHC10, ZFHX3, ZFHX4, ZFPM1, ZNF142, ZNF18, ZNF319, ZNF362, ZNF516, ZNF593, ZNF609, ZNF800, ZNF827, ZNF831, ZNRF1, ZSWIM8

Column: Table3.xlsx-Table_S3B_Pit_DEGs_EE2_250nmol-Human_gene_name
Genes (1263): A2M, ABCA1, ABCB7, ABCC4, ABCG4, ABHD2, ABITRAM, ABLIM1, ABTB2, ACHE, ACOT13, ACTA1, ACVR2A, ADAM11, ADAMTS15, ADAMTS17, ADD3, ADGRA3, ADGRL2, ADGRL4, ADGRV1, ADI1, ADO, ADRA1A, ADRB3, AGAP3, AGFG2, AGTPBP1, AIF1, AIPL1, AK6, AKAP11, AKAP6, AKAP9, AKR1D1, ALAS1, ALAS2, ALCAM, ALKBH7, AMBP, AMIGO2, AMIGO3, AMPD2, ANAPC1, ANAPC11, ANAPC13, ANAPC15, ANAPC16, ANGPTL1, ANK1, ANKMY2, ANKRD1, ANKRD33B, ANKRD55, AOC3, AP2A1, AP2B1, AP3B1, AP4S1, APBB1, APC, APCS, APP, APRT, AR, ARFGEF3, ARHGAP15, ARHGAP32, ARHGAP42, ARHGEF10L, ARHGEF17, ARHGEF18, ARHGEF9, ARID2, ARL14EP, ARL6IP5, ARPC3, ARPC4, ASB16, ASH1L, ASIC4, ASTN1, ATG12, ATP1B2, ATP2A3, ATP2B2, ATP5ME, ATP5PD, ATP5PF, ATP6V0A1, ATP6V0E1, ATP6V1E2, ATP7B, ATRN, ATRNL1, B3GNT5, B3GNT9, BAG2, BAX, BAZ2A, BBS9, BCAM, BCOR, BIRC6, BLK, BLM, BLOC1S6, BLTP1, BLVRB, BOK, BOLA3, BPHL, BPI, BRI3, BSN, BTBD3, BTF3, BTG3, BTK, BYSL, BZW2, C12orf43, C18orf32, C1GALT1C1, C22orf39, C3, C8A, C9orf85, CA11, CABP1, CACHD1, CACNA2D1, CACNA2D2, CACNB2, CACNG3, CADM1, CADM4, CALHM5, CALML4, CAMK1G, CAMKMT, CAMSAP1, CAMSAP2, CAMSAP3, CAPG, CAPN15, CASKIN1, CAT, CBARP, CBLN3, CBX3, CCDC146, CCDC167, CCDC25, CCDC3, CCDC43, CCDC85C, CCN4, CCNG1, CCNJL, CD151, CD163L1, CD22, CD36, CD53, CD63, CDA, CDC20B, CDC26, CDH2, CDH4, CDH6, CDH7, CDKN1A, CDKN3, CDON, CDYL2, CEBPE, CECR2, CELA2B, CELSR1, CELSR3, CEP170B, CES5A, CETN2, CFAP20DC, CFAP45, CFAP69, CGA, CHD8, CHGB, CHRM4, CHRNA9, CHRNB2, CHURC1, CIITA, CISD2, CIT, CKM, CKMT1A, CLASP1, CLCN3, CLDN10, CLEC3B, CLIC2, CLSTN1, CLSTN3, CLTC, CMSS1, CMTM7, CNEP1R1, CNGA3, CNGB3, CNKSR2, CNTN1, CNTNAP5, COA4, COA5, COA6, COA7, COL14A1, COL15A1, COL4A1, COMMD4, COMMD5, COMMD7, COMTD1, COQ10B, CORO1A, COX19, COX4I1, COX4I2, COX6B2, COX7C, COXFA4, CPD, CPLANE1, CPNE9, CPTP, CRB1, CRB2, CREB3L3, CREM, CRLF1, CROCC, CRYBA1, CSMD3, CSRNP2, CST7, CSTB, CTBP2, CTRB1, CTSH, CTSK, CTSW, CX3CR1, CYB5A, CYB5D2, CYBA, CYP19A1, CYP26A1, CYP4V2, CYTH4, CYTL1, DAD1, DAG1, DAPK2, DAPP1, DBH, DBI, DCAF15, DCLK1, DCTN3, DCTN6, DCTPP1, DDAH2, DDIT4, DDTL, DDX4, DEF6, DENND1C, DENND4B, DENR, DHRS13, DHRS7C, DIP2B, DKK3, DLGAP2, DMTN, DNAAF2, DNAH2, DNAI7, DNAJA2, DNAJC12, DNAJC19, DNASE2B, DOK2, DPH3, DPM3, DPT, DPY30, DPYD, DRD1, DROSHA, DSP, DUSP5, DUT, DYNC1H1, DYNC2H1, DYRK3, DZIP1, ECRG4, EDNRA, EEF1B2, EFNB2, EGFL6, EGR2, EIF1AX, EIF3F, EIF3M, ELOC, EMP3, EMX2, ENDOD1, ENG, ENO3, ENTPD5, ENY2, EP400, EPHA4, EPHA6, EPHA7, EPHB1, EPHB3, EPOR, EPSTI1, ERBB3, ERF, ERG28, ERH, ERICH3, ERN2, ESCO1, ESRRB, EXOC3L1, EXOSC1, F13A1, F2RL3, F5, FABP12, FABP2, FADD, FAHD1, FAM111A, FAM124A, FAM131B, FAM151B, FAM171B, FAM20A, FAM32A, FAM78A, FAM91A1, FANCD2, FAS, FASN, FAT1, FAT3, FAT4, FAU, FBLN1, FBLN2, FBXO16, FBXO31, FCF1, FER1L6, FERMT3, FEZF2, FGD3, FGF12, FGF8, FGFRL1, FHIT, FHOD3, FKBP3, FLT1, FMC1, FMNL1, FOLH1, FOXD3, FREM2, FRMD4B, FRMD5, FRMPD4, FRRS1, FRY, FSHB, FSTL4, FTH1, FUOM, FUT5, FUT7, FYCO1, FZD3, GAB2, GADD45A, GALNT13, GALNT17, GALNT9, GATA1, GATC, GCN1, GDNF, GET1, GFI1B, GFRA3, GID8, GJB2, GLB1L2, GLO1, GLOD5, GLRA3, GNB5, GNG12, GNG5, GNG8, GNPDA1, GNRHR, GOLGB1, GP1BB, GP5, GP9, GPATCH11, GPR141, GPR155, GPR22, GPR37L1, GPR6, GPRC5B, GPRC5C, GPX7, GPX8, GRB10, GREB1L, GRIA1, GRID2, GRID2IP, GRIK2, GRIN2C, GRIN2D, GRIN3B, GRN, GSKIP, GSTM3, GTF2F2, GTF2H5, GZMA, HACD4, HAP1, HAPLN2, HBA1, HBE1, HBG1, HCFC1, HCK, HCN1, HDAC9, HDDC3, HDGF, HECTD1, HECTD4, HERC2, HHIP, HIGD1A, HIGD2B, HIPK2, HIPK3, HIVEP2, HNF4G, HNRNPAB, HOMER1, HOOK1, HPGD, HPRT1, HPSE, HSD17B3, HSD3B7, HSPA9, HSPB1, HTT, HUWE1, HYPK, ICAM3, IER2, IER3IP1, IFI35, IFI44, IFIT5, IFT20, IGFBP2, IGSF21, IGSF8, IKZF1, IL12RB1, IL13RA2, IL18RAP, IL1RAPL2, IL3RA, IMPA1, IMPDH1, INPP5D, INTS1, IRAG1, IRF1, IRX1, IRX2, ISCA2, ISG15, ISLR, ISOC2, ITGA11, ITGAV, ITGB1, ITGB1BP1, ITGB2, ITGB4, ITGB6, ITIH5, ITPR1, ITPR3, ITPRIP, JAK2, JOSD2, JPH2, JPH3, JUNB, KATNIP, KCND3, KCNG4, KCNH1, KCNH8, KCNJ3, KCNJ4, KCNN1, KCTD12, KCTD4, KIAA1549L, KIDINS220, KIF1A, KIF26A, KIFC2, KIRREL1, KIRREL3, KLF17, KLHL23, KLK6, KMT2C, KRTCAP2, LAGE3, LAMA3, LAMA5, LAMB2, LAMTOR3, LAMTOR4, LAMTOR5, LCP1, LDLRAD4, LECT2, LGALS2, LGR5, LHFPL4, LIMCH1, LMNA, LMO7, LPAR5, LPIN2, LPXN, LRBA, LRFN2, LRIG1, LRP1, LRP2, LRP3, LRRC14B, LRRTM1, LSAMP, LSM1, LSM3, LSM5, LSM6, LTBP4, LY9, LYAR, LYG1, LYRM4, LYRM7, LYRM9, LYST, MACF1, MAGOHB, MAK, MALSU1, MAN1B1, MAN2A2, MAP1A, MAP3K8, MAP4K1, MAST4, MATN3, MBD5, MCAM, MCIDAS, MCOLN2, MCTP1, MCUR1, MDN1, MED20, MED28, MED9, MEF2D, MEGF8, MEIS1, MEIS2, MET, METRNL, METTL18, METTL8, MFGE8, MFHAS1, MGA, MGAT4D, MGST3, MICAL2, MICALL2, MID1IP1, MIF, MINK1, MIP, MME, MMP15, MOB3C, MORC3, MPC1, MPDU1, MPHOSPH6, MRM2, MRPL14, MRPL24, MRPL33, MRPL34, MRPL35, MRPL40, MRPL41, MRPL47, MRPL51, MRPL52, MRPL57, MRPS17, MRPS23, MRPS24, MRPS6, MRPS7, MRTO4, MSN, MSRB1, MTLN, MTOR, MTRES1, MTRFR, MUSTN1, MYBL1, MYC, MYCBP2, MYH10, MYL11, MYL6, MYO10, MYO15B, MYO1G, MYO5B, MYO9B, MYOM2, MYT1L, NACA, NAT1, NBEAL1, NCAN, NCBP2AS2, NCCRP1, NCOR1, NCR3, NDUFA1, NDUFA11, NDUFA13, NDUFA2, NDUFA3, NDUFA5, NDUFA6, NDUFAF8, NDUFB2, NDUFB3, NDUFB4, NDUFB5, NDUFB6, NDUFB7, NDUFB8, NDUFS6, NDUFV1, NEDD8, NEFM, NELL2, NETO2, NEXMIF, NFASC, NFATC2, NFATC3, NFE2, NFKBIE, NHERF2, NHP2, NIPSNAP1, NKX2-2, NKX2-4, NMI, NMRK2, NMT1, NNT, NOP10, NOTCH1, NOTCH3, NOVA1, NOX5, NPC2, NPM3, NPNT, NPPC, NPR1, NPTXR, NR2C2AP, NR3C2, NRBF2, NRG3, NRP2, NRXN1, NRXN2, NRXN3, NT5DC4, NTMT1, NTNG2, NUDCD2, NUDT1, NUDT4B, NXNL2, NXPE3, NYAP2, OARD1, OGN, OLFML2B, ORC3, OST4, OSTC, OSTN, OTOA, OTOF, OTOL1, OTX2, OXT, P2RY13, PAG1, PAPLN, PAQR6, PARP14, PARVG, PAX1, PC, PCDH1, PCDH10, PCDH12, PCDH17, PCLAF, PCTP, PDCD5, PDE3A, PDE4C, PDE5A, PDE9A, PDIA2, PDS5B, PDZD7, PDZD8, PET100, PEX5L, PFDN4, PFDN5, PFDN6, PFN1, PGF, PGGT1B, PGR, PGRMC1, PHACTR2, PHC3, PHETA2, PHF5A, PHIP, PHLDA2, PHOSPHO1, PIGX, PIK3R6, PIM1, PKP1, PLA2G12A, PLAAT1, PLAC8L1, PLCB4, PLCD3, PLCE1, PLCG2, PLD2, PLD4, PLEK, PLEKHG5, PLN, PLPBP, PLPP1, PLPP2, PLPPR4, PLVAP, PLXNA2, PLXNB1, PLXNB2, PMEL, PMM2, PMP22, PNP, PODXL, POLA1, POLE4, POLR1D, POLR1H, POLR2A, POLR2K, POLR2L, POLR3K, POMC, POU2F1, POU5F2, PPA1, PPDPFL, PPFIBP1, PPIAL4E, PPIF, PPIH, PPIP5K1, PPP1R14A, PPP6R2, PRAM1, PRDX4, PRELID1, PRELID3B, PRKAB1, PRKACA, PRKAG3, PRKCA, PRKCB, PRKCE, PRKCQ, PRKG1, PRPF8, PRR12, PRR18, PRRC2B, PRRC2C, PRRG2, PSMA2, PSMB8, PSMB9, PSMC3IP, PSPH, PSTPIP2, PTAFR, PTCH1, PTGER4, PTGES3, PTH1R, PTHLH, PTK2B, PTP4A3, PTPMT1, PTPN6, PTPRB, PTPRC, PTPRG, PTPRO, PTPRU, PTPRZ1, PTRH2, PTS, PXMP2, PXYLP1, RAB13, RAB29, RAC2, RAI1, RALB, RAP1GAP2, RASAL1, RASGEF1B, RASL11B, RASSF6, RASSF8, RB1, RBIS, RBM8A, RBMS1, RBX1, RCSD1, RDH5, REEP2, REL, RELL2, REV3L, RFESD, RFX1, RFX2, RFX7, RGCC, RGS13, RGS2, RGS5, RHAG, RHD, RHOF, RHPN2, RICTOR, RIDA, RILPL2, RIMBP2, RIMKLA, RIMS4, RIPOR3, RMI2, RNASEK, ROMO1, RPAIN, RPGR, RPL10A, RPL11, RPL12, RPL13A, RPL14, RPL15, RPL17, RPL18, RPL19, RPL21, RPL23, RPL23A, RPL24, RPL26, RPL27, RPL27A, RPL28, RPL29, RPL30, RPL31, RPL34, RPL35, RPL35A, RPL36, RPL37, RPL37A, RPL38, RPL39, RPL7, RPL8, RPL9, RPLP1, RPLP2, RPP21, RPS11, RPS12, RPS14, RPS15, RPS15A, RPS16, RPS17, RPS18, RPS20, RPS21, RPS24, RPS25, RPS26, RPS27L, RPS28, RPS3, RPS3A, RPS5, RPS7, RPS8, RPS9, RSAD2, RSL24D1, RTP2, RUSC1, RWDD1, RXFP3, RYR1, S100A5, S100Z, SASH3, SAT1, SAYSD1, SCN4B, SCRN3, SDHAF2, SDS, SEC14L1, SEC16A, SEC61G, SEM1, SEMA3B, SEMA3F, SEMA6D, SEMA7A, SERPINA4, SETBP1, SF3B5, SGCZ, SGIP1, SGPP1, SH2D7, SHC4, SHISA8, SHISAL1, SHROOM2, SIGLECL1, SIPA1L2, SKIL, SLA, SLC24A2, SLC25A1, SLC25A13, SLC25A33, SLC25A36, SLC29A1, SLC2A1, SLC35F2, SLC35F4, SLC39A4, SLC39A6, SLC4A1, SLC4A3, SLC4A4, SLC5A7, SLC6A15, SLC9A7, SLCO5A1, SLIRP, SLITRK2, SLITRK4, SMARCA4, SMIM10L1, SMIM8, SMPD1, SNAPIN, SNRNP200, SNRNP25, SNRPD1, SNRPD2, SNRPD3, SNRPE, SNRPF, SNU13, SNX10, SNX22, SOCS1, SOD1, SPATA13, SPCS1, SPCS3, SPEF2, SPI1, SPPL2B, SPTBN1, SREBF1, SRGAP1, SRI, SRY, SS18L2, SSR4, ST3GAL4, STAC, STC2, STEAP4, STOX2, STRA6, STRIP2, STX11, STX2, STXBP5L, STYXL2, SULT1A4, SUMO4, SUPT4H1, SUSD1, SV2C, SVIL, SYNE1, SYP, SYPL2, SYT11, TACC2, TACR2, TAF11L9, TAGLN, TAL1, TAMALIN, TAOK1, TAX1BP3, TBCA, TBX15, TCF15, TCF20, TCF7L2, TENM3, TENM4, TENT5B, TESC, TESK1, TEX9, THOC1, THOC7, TIFA, TIMM10, TIMM13, TIMM17A, TIMM8B, TIPARP, TIPE2, TJP2, TLE7, TMA16, TMED7-TICAM2, TMEM100, TMEM108, TMEM126B, TMEM132A, TMEM14A, TMEM14C, TMEM167A, TMEM184B, TMEM205, TMEM256, TMEM258, TMEM38A, TMEM50A, TMEM60, TMOD4, TNC, TNFAIP3, TNFRSF1B, TNFRSF4, TNFSF13B, TNNT3, TOMM5, TOMM7, TOR4A, TOX2, TOX3, TP53BP2, TP53I3, TPM4, TPMT, TPPP3, TPRN, TPT1, TRAF3IP3, TRAPPC2L, TRARG1, TRIM36, TRIM41, TRIQK, TRMT112, TRPC6, TRPC7, TRPM1, TRRAP, TSEN15, TSHB, TSLIG1, TSPAN2, TSPO2, TSR2, TSTD1, TTC32, TTYH3, TUSC2, TXNL4A, TYMP, UBA52, UBE2D1, UBFD1, UBL5, UBR4, UCHL3, UGGT1, ULBP3, UNC119, UNC13A, UNC13C, UNC80, UQCC2, UQCC5, UQCR10, UQCRB, UQCRH, USF3, USP15, USP34, UTP20, UTRN, UXT, VAMP3, VAT1, VAV1, VCPKMT, VIM, VIPR2, VKORC1, VPS13B, VWA8, VWF, WAS, WDFY3, WDR11, WDR7, WNK1, WNK3, WNK4, XCL2, XK, XKR4, XPR1, XTBD1, YRDC, ZBTB18, ZBTB4, ZCCHC10, ZFHX3, ZFHX4, ZFPM1, ZNF142, ZNF18, ZNF319, ZNF362, ZNF516, ZNF593, ZNF609, ZNF800, ZNF827, ZNF831, ZNRF1, ZSWIM8
